Source: Rummagene, which extracts columns of genes from supplementary tables. Genes are given as human symbols even where the study used another organism, and not in the table's order.

Genes (22): TSPAN2 LRCH1 PITX2 SH2B3 MMP12 WNT2B RGS7 ZCCHC14 TBX3 ANK2 PDE3A NKX2-5 PRPF8 FGA KCNK3 SH3PXD2A FOXF2 ABO EDNRA ZFHX3 CASZ1 CDK6
Column: 41431_2020_580_MOESM2_ESM.xlsx-ce_CCSc-locus; 41431_2020_580_MOESM2_ESM.xlsx-ce_CCSp-locus; 41431_2020_580_MOESM2_ESM.xlsx-ce_toast-locus; 41431_2020_580_MOESM2_ESM.xlsx-ce_intersect-locus; 41431_2020_580_MOESM2_ESM.xlsx-ce_union-locus; and 11 more
Caption: SNP (for each of the phenotype definitions in each of the subtypes). See Table **S6**  Table S6

Paper: PMC7316747
